Paper: PMC11004190
Source: Rummagene, which extracts columns of genes from supplementary tables. Genes are given as human symbols even where the study used another organism, and not in the table's order.

Column: 41392_2024_Article_1803.nxml-Table_1-GPCR
Genes (9): GPR52, CCR5, SMO, MRGPRX1, TSHR, GLP1R, GPR101, CHRM4, LHCGR

Column: 41392_2024_Article_1803.nxml-Table_2-GPCR
Genes (7): FFAR1, DRD1, P2RY1, CXCR3, GPR101, CNR1, GRM4

Column: 41392_2024_Article_1803.nxml-Table_4-GPCR
Genes (9): CCR7, GPR88, GCGR, CXCR2, NTSR1, GLP1R, CCR9, GPR61, CCR2

Column: 41392_2024_1803_MOESM1_ESM.docx-0-GPCR
Genes (63): DRD5, GRPR, NPY1R, EDNRB, MRGPRX1, C5AR1, OPRM1, GPR88, S1PR1, FPR2, TACR1, CNR2, ADRB3, SSR2, APLNR, ADRB1, P2RY12, CCR2, FFAR4, CXCR2, FFAR1, CNR1, HRH3, GNRHR, MRGPRX2, TADA2A, TAAR9, HRH1, TADA2B, ACKR3, SSR4, MRGPRX4, DRD3, MC4R, CCR7, CCR9, DRD1, DRD2, GALR2, TFRC, GPR35, CCR5, ADRB2, HCAR2, HCRTR1, GPR52, CXCR4, OPRK1, GHSR, AGTR1, OPRD1, P2RY1, S1PR3, NPY2R, PTAFR, CCKAR, DRD4, HRH2, S1PR2, LPAR1, S1PR5, RXFP1, AGTR2

Column: 41392_2024_1803_MOESM1_ESM.docx-1-GPCR
Genes (5): VIPR1, GIPR, PTH1R, GLP1R, CRHR1
